Source: Rummagene, which extracts columns of genes from supplementary tables. Genes are given as human symbols even where the study used another organism, and not in the table's order.

Genes (2303): RBM6, SKIC2, IQSEC2, CDK17, PGM2L1, PAN3, RBM33, PSMA5, SYNRG, EEIG1, HSF1, SMPD4, ARHGAP11A, ECE1, CDYL, VIM, TEX2, ERRFI1, USP14, C1QBP, INCENP, GMIP, TBC1D22B, EIF2S2, WDR11, LUC7L2, CDK13, MYL12A, ABCF3, PKN1, CARHSP1, PDLIM1, KIF11, SGTA, TOP2B, RPAP2, MPP1, CDCA5, CUX1, RSL1D1, TRAPPC8, SIK2, GPATCH2L, TLE3, PPP1R9A, CENPF, PRAG1, DOCK9, SEC63, NEK1, KIF18A, NIBAN2, DHX9, FRMD4A, MCM3, STAG2, NCOA3, ITSN1, AMOTL2, SRP72, MTFR1L, TMEM51, TJP1, FHOD3, DBNL, PAK2, GPN1, ATG16L1, MEF2D, SNW1, SLFN13, EIF4G2, TPD52L2, EVL, PTPDC1, EDC3, ADAR, PNISR, HMG20A, MLXIP, HNRNPA1, EIF4A1, WARS1, RFC1, HMGCS1, EBAG9, DMXL1, PABIR2, FERMT2, BRIP1, AKIRIN2, WRNIP1, RCC1, ZFYVE19, MPZL1, VPS54, CLSPN, MAPRE2, PACC1, OSMR, BCR, WDR62, RRP15, RASAL2, INTS3, SRPK2, NFRKB, POLE, OSBP, NUP214, LNPEP, BET1, NOL9, SYAP1, MYPN, LMCD1, LENG8, PRKCI, CDC16, UBTF, SLC33A1, ASCC3, PRC1, CALU, PRRC2A, CNOT12, POLR1G, PI4KA, RANBP9, SIPA1, EPS8L1, DHX8, YWHAE, ESYT1, HIVEP1, HOXB6, SPIN1, RIOX2, APMAP, PSMD8, APBB2, NRDC, DDX3X, PRICKLE3, HNRNPUL2, CDK10, CDK1, VSIG1, TIAM2, NUP107, USP36, CEP76, MYO9B, STX10, CDC25C, THOC5, CENPB, ARHGAP26, PPL, TTF1, EEF1AKMT2, ATL3, CELF1, WDR20, ARHGEF18, ZFY, EIF4ENIF1, FEZ2, PPA2, VPS8, ITPR2, FLII, NOB1, HMGA1, EXOC4, NFX1, WIPF2, CISD2, SQSTM1, GNL3L, SACS, STK10, PGAM1, F11R, MLLT10, RAB7A, PHIP, RREB1, TWF1, FGD1, ELAC2, SKP2, PNPLA6, KIF13A, YY1, SYNJ2, KIF1A, DVL3, TRAFD1, NRBF2, PDLIM4, SLC4A2, PPP6R1, IRAK1, SHROOM1, DEPDC1B, BOK, ORAI1, DDX1, ADAM17, OTUB1, MVB12A, WDR4, SAMD4B, NT5C2, SDK1, ERCC6, PDCD11, ARHGAP19, ATXN2L, CBLL1, CCDC88A, AFAP1L2, PHF10, PPP1R13L, CRTC3, MAP7D1, CHD8, ATG9A, PICALM, MTSS2, EIF3K, RBMS2, CLK3, SYMPK, PNN, SASH1, TGFBR2, FHL2, SND1, HIRIP3, CGN, SLTM, RANGAP1, MEX3C, CASC3, PUM2, RAD9A, ANKRD34A, CENPT, FANCI, SLU7, MELK, TFAP4, PIMREG, RAP2C, SLC16A3, RPUSD2, MCM6, RAI1, RRP36, KTN1, HNRNPU, MYOF, ESS2, CIP2A, RAB3IL1, TOM1L1, TTC28, AGPS, ARHGEF11, EEPD1, CAMSAP2, FASN, PAICS, CDK11A, NAP1L1, YIPF2, ATRIP, COL19A1, EI24, UCK1, RELA, EPN1, EML4, MCM7, GRK6, PRKAB1, PA2G4, NEURL4, HDGF, YAP1, SPATS2L, CCDC6, CLCN7, ZNF652, PRPF40B, RAB11FIP2, CCDC85C, SCRN2, EPS15, QSER1, SCAPER, TPD52, PARP4, FKBP3, RAB1A, KCTD5, MIIP, SRP54, SLC12A7, RBIS, CBX4, MAP3K4, PPHLN1, USP24, NOL12, MAP4, SIRT6, ANAPC1, HEG1, RRN3, MSL2, SNRNP70, ZMYM3, LMNB2, ARFGEF2, MAPK1IP1L, C2CD5, ARHGAP39, PYGO2, PPME1, CDCA7L, TERF2IP, NUF2, CEP41, STUB1, STARD13, DSC2, U2SURP, PCNP, KIF2A, NAP1L4, GRIPAP1, PITPNC1, VPS25, ESF1, BCL2L13, SMARCAL1, NFATC3, GSE1, CDR2, SDCBP, PDE4A, CLIC1, PPP4R3A, FBF1, EHD4, HSPA8, LIMD1, PPP1R15A, SUPT5H, MTBP, ANK1, ADAMTS20, SPAST, EMD, DNMT1, EIF3E, LUZP1, HEBP2, XPO4, UBL4A, EPS8L2, NFIL3, RAB3GAP1, PIAS1, HARS2, CFAP69, NADK, JUP, MFAP1, DDX10, EDC4, NEBL, MACF1, APC, HDAC2, AGAP1, PODXL, CIAPIN1, SP110, CAV1, CMTM7, TAX1BP3, TTC7A, DNAJA1, PTOV1, TMOD3, F2R, SPECC1, NHERF1, ARAP1, CTTN, STC2, RIPOR1, TRPS1, UTRN, GRB10, U2AF2, TBC1D4, UBR5, HSPBP1, POM121, ATL2, MLPH, RNF213, SRF, FRMD8, NCOR2, UNG, NPHP3, RBM15B, ATP11B, TNRC6B, CEP350, TMPO, LARP4, PPP1R16A, DCUN1D5, ACOX1, PPP1R2, OIP5, TRA2B, ANKRD11, CHAMP1, PGM3, SLC12A6, WDR74, MAP2, PLCG1, METTL3, PDIA6, YRDC, CTPS1, CAD, PDAP1, CSRP1, SF3B2, SDAD1, SEMA4C, PSAT1, OSBPL3, RNF169, WDR75, ATG4B, TRIM7, SLC9A1, EEIG2, UBE4B, SNX5, CLMN, ZNF587B, DENND5B, SP100, MAPKAP1, EIF6, APOBEC1, NHSL3, EML3, TTC7B, RIC8A, SUPT6H, CFDP1, SHMT2, MICAL1, KL, DOP1B, EPS8, EZH2, EIF4G1, FRMD6, MYO5A, NKAP, PEX14, TXLNA, SRSF11, HNRNPM, RASSF1, GON4L, ADGRG6, ALS2, SH3KBP1, HP1BP3, PRRC2B, DIP2B, APBA3, BRAF, ZC3HC1, RFX7, MYO18A, CDHR1, MATR3, MARCKSL1, SENP2, CIT, PALM2AKAP2, ZNF217, GFPT2, KANSL1, STAU2, HIPK2, KAT6A, COASY, PDHA1, DBF4, BRD8, CFL1, GPALPP1, TRRAP, SEC62, TULP4, DKC1, WRAP53, SIPA1L3, REPIN1, PIKFYVE, GTF2F1, CLINT1, BRCA2, KIDINS220, TAOK3, CIC, SSB, BPTF, FGFR1, RALGPS2, PCYT1A, DNTTIP2, INO80E, RNF31, NFIX, ROBO1, CCNE1, ORC3, EIF3B, OCLN, STIP1, PRKD3, GARRE1, ABL1, RAB11FIP5, MSANTD4, RAD23A, RALBP1, STAMBPL1, MYBL2, TTLL12, ZC2HC1A, KIAA1143, SMTN, E2F1, EMC4, NOLC1, USP37, GOLGB1, ZDHHC20, PLEKHA5, MYO9A, G3BP1, MIB2, JUN, PRKAB2, PRRC2C, PFKFB3, FAM91A1, PALS1, CEP131, TNS3, NUP188, RPS6KA4, ANXA2, CDC42EP3, STIM1, CDC20, MASTL, PPP1R12A, NEDD1, BAG6, HLA-A, CRK, TRIM33, RPS3A, KHDRBS1, LDLRAD3, ATP2B1, IMMT, WIZ, PDYN, PTS, SH3GL1, KRTCAP2, DNMBP, LRRFIP1, CAAP1, NUP210, RPS4X, AHNAK2, HEATR5B, LAS1L, MIOS, TRPM1, HDAC7, STK39, NUDCD3, HAUS8, ANKHD1, GPATCH8, STK26, STIM2, SMG7, ZNF646, FCHO2, BCL7B, ZNF592, KIAA0930, NUCKS1, PHF3, RBL2, OSBPL7, PDE7A, FNIP1, WDR59, LIN54, PTDSS2, HAUS6, GSK3B, HCFC1, PCM1, MED19, PTPN21, MPLKIP, CDAN1, TTC4, KIF21A, GZF1, HEATR6, URGCP, H1-10, TELO2, MTCL1, FHOD1, ARID1A, TBXA2R, PLD1, NMT2, RASSF3, RBM27, ULK1, SUMO2, MADD, TRIM24, CLK1, EPRS1, TAF3, MGA, SLC7A11, ZDHHC5, RALGAPA1, SIPA1L1, ARHGEF26, IRAK2, ZFP90, WDR7, AMFR, ZNF507, RPS6KA1, VDAC2, MARK3, GEM, NME1, KIF20B, TASOR2, CCDC92, DSG2, UBAP1, SEMA4B, SH3PXD2B, SSH3, RABEP1, GPATCH1, PEAR1, HNRNPA2B1, ARHGEF35, IRF2BPL, WASHC2C, RELB, SRRM2, LRRC47, GARIN5B, PROSER2, CUL4A, CTIF, CCNL2, STEAP3, UFD1, MET, HUWE1, TMEM237, RGS5, FKBP15, GOLGA5, RANBP2, MLF1, KIAA1671, CEBPZ, ZGPAT, SMN1, PHF8, ANKS1A, NSL1, PRKD1, AKAP11, PSMD11, USP16, PHRF1, HADHA, TCF12, MED13, MCMBP, TBC1D5, ESYT2, CEP43, TACC1, TMCC1, FHIP1B, MAPRE1, PAXBP1, TFPT, CANT1, RANBP1, LSR, ELAVL1, MAP4K2, RABL6, ZNF800, TRIM25, SON, FKBP8, UBASH3B, RAP1GAP, RABGEF1, RPS6KC1, CTNNB1, CDV3, DAB2IP, DPF2, PSMC3, BRD7, SUGP1, STT3B, FAM193A, SEC31A, RALY, GBF1, SRSF7, TOR1AIP1, RNF214, SCAMP3, PPP1R12C, PRKDC, EHBP1, FBL, KSR1, BIN1, TOMM22, OSBPL8, LRRFIP2, DAXX, MTMR12, PAK4, OGFR, ATAD3A, DEPDC5, ZC3H11A, THRAP3, MBD3, EML1, RHBDF2, ILF3, YIF1A, AKAP12, SIN3A, CCDC9, PPP2R5D, CPSF7, SEC61B, EP400, SEPTIN11, SNX3, ELFN1, KIF20A, NCAPG, DGKH, FKBP1A, RPL18, PEBP1, SRSF3, EIF4EBP2, SPEN, PCDHGA7, MTUS2, RAB11FIP1, KCNAB2, GAS2L3, SPAG1, RECQL5, TRPV2, INTS10, TCOF1, PHF2, GORASP2, NOTCH2, TNIP1, SPNS2, RBM15, GPHN, HNRNPUL1, FUBP1, SYNPO, TACC2, MACO1, UBE2J1, RAPGEF1, GRN, RPS27, NUP62, NEK7, BYSL, TRAPPC12, STXBP5, RAPGEF6, WBP11, GPRASP2, CASP8AP2, PBX2, TAF12, MAP2K2, IRS1, ARHGAP4, ARFGAP1, OTUD5, BACC1, MAP2K4, NCDN, OXR1, REEP3, ARHGAP35, SNX12, CUL7, DST, PDLIM7, CHEK2, SLC39A3, CETN2, PWP1, MLF2, HERC2, STX6, MCM3AP, YWHAZ, CAST, AAK1, EHMT2, ZC3H7A, L3MBTL2, OTUD7B, PTDSS1, XRCC4, STAG1, C1orf198, CCT2, MECP2, DDX5, PBK, KIF23, MEPCE, SAMHD1, BZW1, OGFRL1, ZMYND8, CHD2, PARN, RAB10, MAP4K4, SPAG9, PARG, FRMD5, ARHGEF16, IRF2BP1, TNFRSF10A, STRN3, NDC80, DDX42, ATXN1, PI4K2A, UNC13D, N4BP1, GAB2, SRSF10, MAP3K11, EGLN1, CAVIN1, TENM4, DMAP1, RLIM, GLCCI1, TRPM7, SH2D5, CAMKK1, ZMYM4, DCBLD2, ITFG2, EFTUD2, KRT18, TBC1D22A, SPICE1, SPECC1L, LRCH4, PAK1, PHLDB1, RLF, SRSF9, RUFY1, SMAD3, SEC24B, ITPKB, SLC26A2, COPB2, RGS6, ZMYM6, TPX2, ARHGEF28, SPAG5, DSN1, HOXB4, HSPD1, LRWD1, PRKD2, GRAMD1A, IGF2R, NFAT5, ARHGEF2, SLC35F2, CLIP1, GPRIN1, EME1, BRCC3, POLR1F, RPL13, CNNM4, PMS2, SRSF4, CDC23, BRD4, DCAF8, HS1BP3, RMDN3, VRK2, ARHGAP1, ECT2, KANSL3, EPB41L2, PRKCD, NRROS, MCM2, TNIK, DDX46, RBL1, TASOR, EPHA2, RBM17, HECW2, PTPN12, SUGP2, COPS8, LAMTOR1, SLC12A2, STARD3NL, RIN2, VCPIP1, PLEKHA3, NHSL1, RPRD2, FKBPL, NUP93, ZNF281, PMFBP1, HSPH1, CPD, SHB, ITSN2, CLK4, HMGXB4, SH3BP5L, RRP1B, CDK16, RIN1, WWTR1, RPL17, KDM5C, RBBP6, ZC3H13, PPAN, MYO10, OFD1, ZNF830, RBM25, ERCC6L, MON2, AHNAK, UACA, PPP6R3, GIGYF2, TNK1, FAM219A, NIFK, NELFE, ITPR3, UHRF1, PPP1R14A, PRKAG2, SUCO, LRFN1, PTPN1, ZYX, TRIP12, PDZD8, RPS6KB2, LRRC41, SETDB1, BUD13, NUP133, EIF4B, SETD2, RCAN3, DMXL2, RFLNB, NOP2, PLEKHA1, BRD9, MAT2B, ZNF106, MBOAT2, RIPK1, SLC4A1AP, KIFC1, NDRG3, ARHGAP12, USP15, TMEM184B, NONO, BMPR2, KIAA1217, INTS1, ARAF, UIMC1, EIF1, SLC38A1, DIDO1, GTF3C2, EPN2, MIA2, ANKLE2, CMTR1, KIF5B, ISCA2, SH3PXD2A, ITGA5, NCAPH2, PDLIM5, MSANTD3, NEK4, ARL3, SNX17, PHACTR4, MTA2, STAT3, TGS1, NAV1, CDK2, CUL3, DENND4C, MAP7D3, NFATC2IP, CDCA2, TANK, NCOA5, NCAPD2, MAP3K20, CTTNBP2NL, DNAJC5, ANKRD27, CCDC9B, DGCR8, MDC1, TOPORS, RBMXL1, ATF7, RPS14, TSC2, CAPG, SHROOM3, SLK, RPAP3, ZFP36, GNL1, KIRREL1, RTKN, ZFC3H1, PRKCE, AAAS, UBA6, SH3RF1, ABCC1, MRGBP, LIMA1, UBL7, TK1, NBEAL2, EIF4EBP1, LARP1, NPM1, NAGK, ACSS2, PIK3R4, MIS18BP1, PELP1, TOMM70, ITGB1, RBMX, PCF11, BZW2, BAD, KCNMA1, ZC3H18, RPLP2, C9orf40, GAB3, MOCS2, TFIP11, ANK3, SRSF6, TMEM106B, SLX4IP, LRFN4, BUB1B, BET1L, INTS4, ADGRG2, NASP, SORBS3, ILKAP, TP53I11, ROCK1, RETREG3, SLC25A1, AFTPH, ATF7IP2, INPP5F, NDC1, CABLES1, SRSF2, ARFGAP3, TOP2A, SNRNP27, NCKIPSD, SMAP2, ZNF24, MINDY1, PRKAA2, TRIM28, FRYL, PLIN3, PIP5K1A, EHD2, ZCRB1, ARHGAP24, MAP3K2, IQGAP1, OCIAD1, NKTR, WEE1, FOXC2, EPPK1, TTC14, NTSR1, SF3B1, MTCL2, ADAM19, SLC19A2, XPR1, FXR1, OSBPL11, SACK1H, MYO19, ZNF280C, TBC1D23, FILIP1L, RBM12B, KIF14, LSG1, RBM39, CDK5RAP2, ARHGAP21, BOD1L1, CHD5, SLC35G2, PARD3, TSLIG2, CLDN12, SMARCC2, MAP1B, SRRT, NELFA, PPFIA1, SLC5A3, PSD3, CCAR2, TAOK2, TMEM201, FLNB, SYTL2, WASL, PCBP1, EIF4A3, MTDH, CAPZB, MYCBP2, FARP1, H2AX, RPS20, EPS15L1, EPB41L1, TRUB1, NUP153, TBC1D10B, GSDMC, ELK1, NGEF, NES, TRIP11, SNTB2, PABIR1, ATR, GIT2, CDCA3, MCRIP1, ARID5B, SPINT2, NCBP1, USP42, PBRM1, NUP50, JPT1, PATL1, RRAGC, CCM2, KPNA6, MYEF2, NPAT, RAD54B, NCBP2, CFI, JCAD, STK11IP, RBM42, C2CD2, SAP30BP, PTGES3, CAV2, KDM2A, CNOT4, SNRPG, ARHGEF7, MRTO4, PRR12, SMARCAD1, H2BC13, STAT1, WHAMM, RPRD1B, ARHGAP17, DENND6A, GPR39, SLAIN2, WNK1, RPTOR, OPHN1, GAPVD1, POLDIP2, CEP112, ADAM10, GCNT2, ABI1, PPP1CC, HTR1B, ATAD2, HECTD1, PRDM2, EEF1B2, REPS1, EXOC1, MREG, RRP12, FSCN1, OBI1, ALKBH5, BAG3, IRF2BP2, ARHGEF17, GCN1, USP10, MTOR, RUSC2, XRN2, FOXK1, AZI2, EFHD2, LYST, CCAR1, AP3B1, BORCS6, CLK2, C1orf226, AP3D1, TTYH3, NEXN, POR, SEC22B, ERC1, MTMR1, MAPK1, NCAPH, CNST, EMSY, RESF1, PSMD2, EPB41L5, NCK1, RAB11A, CKAP5, HNRNPLL, UNC13B, PTTG2, AKT1S1, MRTFB, KHSRP, TUSC2, ACTR8, PAPOLG, ZNF787, SOX13, CNBP, RTN4, BCL2L12, SMAD2, DDX20, MYH10, HELLS, MDH1, ORC1, ADAM9, FAM53B, PYCR1, SOWAHC, STOML2, RAB3IP, USP47, NAA10, CPEB4, DNAJC9, S100A13, RNF8, CLEC16A, CERT1, AFDN, RTF2, LIN9, ZC3H14, WDR46, C2CD3, TRIP10, BLVRA, CEP85, TP53, YJU2B, PCDHGC3, TOM1, CEP170, INSL5, PLEC, PFKFB2, EIF2AK3, DYRK1B, TTC33, AIFM1, PPIG, TANC1, KCTD3, TPI1, MAFK, KIF4A, PPIP5K1, PPP2CA, ZCCHC17, DDX25, GIT1, PDPK1, ADD3, SAFB, DPYSL2, NSRP1, HSP90AB1, SLX4, PDS5A, SCAMP2, BEGAIN, MSL1, SH3BP4, PFKP, RBM26, TBC1D15, GTF3A, WAPL, REEP4, SET, REPS2, GIGYF1, DIXDC1, WDR77, GPRC5A, PTPRK, POLDIP3, SIRAL1, CRYBG3, BICD2, TKT, TVP23B, RRAS2, MOV10, ASXL2, HELZ2, CHORDC1, USP8, TMF1, HTT, NECTIN2, MYO6, CCNK, RPS10, RB1CC1, CA8, KLC1, ZNF318, MTA1, DDHD1, TUFT1, ATRX, AEBP2, USP6NL, DCP1A, OPTN, KMT2A, SEPTIN9, DLG5, FOXJ3, KIAA1549, TAB1, NOAZFP, KIF1C, SYNM, DNM1L, LARP4B, ABHD15, TAF2, ICAM1, KMT2C, ACAP2, AHDC1, RAF1, SNAP23, CARMIL1, KMT2D, GAB1, CAMSAP1, HDGFL2, DNAAF5, DENND5A, SFPQ, NCOA7, STK11, AKAP13, EHBP1L1, CKB, SCAF1, CBARP, SLC38A12, VIRMA, CHAF1A, DEK, UBR4, CTDSPL2, NRSN2, CBX8, ARID4A, MSANTD2, OSBPL10, NPM3, STBD1, FKBP5, CDC42EP1, BAIAP2L1, EIF3A, ATP6AP1, MAZ, FTSJ3, PGK1, SNIP1, ARFIP1, SSH1, TBC1D25, CDC5L, SLC25A46, TAGLN2, ACIN1, SIRT2, MPRIP, MCRS1, IBTK, CHMP3, RNF113A, BRSK2, PPFIBP2, GGA3, PKM, SRFBP1, MAP1S, CTDP1, KNL1, SPTBN1, DNAJC2, DLGAP5, CD44, RER1, CDK12, VPS50, PCNT, BCAR1, PHF14, EIF2A, FOXP4, GLRX3, CCDC14, PDE3B, TRPT1, UBXN7, ITPR1, SPRY4, NEDD4L, FAAP100, MFF, SMARCA1, PRCC, SRGAP1, ZNF185, GJA1, UNC45A, ELF4, RETREG2, TRA2A, PHACTR2, NF2, PQBP1, TRIO, RERE, CNOT2, HSPB1, ANKZF1, TAF9, PTPRJ, STRN, FAM117A, TMEM87B, TNRC18, NRP1, FZD6, EIF3F, FAM135A, CDK7, SNX15, PGGHG, CSTF2, HTATSF1, MEX3D, UTP14A, ANKRD52, DYNC1H1, THOC1, ANK2, WDCP, EIF3H, TMPRSS2, USP45, OGA, SUN2, RPL19, RPAIN, BLTP3B, NIPBL, BCL9L, ZFAND5, IARS1, FNDC3B, CENPM, PKP2, ANKRD50, CTU2, PHC3, TRAPPC14, SMARCD3, RIPK2, RAD21, DHX29, PEAK1, LRCH3, GFPT1, ENO1, FGD6, TANC2, MAP3K5, CAPRIN2, SLC19A1, ABCC5, HPS5, RPL4, TTK, WIPI2, RPL18A, PSMD4, TMC8, CCT3, RAPH1, CDK11B, ZFYVE26, MAGED2, ANKRD28, MORC3, MED1, DBN1, PIK3C2A, PRKRA, SLC35H1, TAB2, SMARCA5, RIOK3, ITPRID2, NOMO3, IRF3, NDUFV3, ARPP19, BRPF1, NBN, HNRNPL, CDC37, POGZ, UBR1, ITGB4, DHX57, FLNA, TMEM230, SRRM1, RTF1, SNAP29, VAPA, USP22, MMS19, TJP2, METTL1, YBX3, PKP3, MACIR, PPFIBP1, TFAM, HJURP, BAZ1A, SCAMP4, PDE8A, TEPSIN, SIK1, CLIP2, RB1, TFRC, ARHGAP29, URI1, SERBP1, EGFR, NDE1, HDAC4, POLD3, PIP4K2B, CCDC86, ASPM, SAMD4A, NCKAP5, IL6ST, LYSMD2, HLCS, GINS4, XPO1, MTFR1, SHC1, DLG1, VDAC1, ARHGAP18, CLASP1, TRIM3, EFR3A, C11orf68, NFATC1, PPP1R10, RAB6A, EEF1E1, TSC22D4, CNTROB, AKIRIN1, TP53BP1, ATXN2, VIPAS39, PI4KB, SCFD1, ATP5F1A, YBX1, TFDP1, SH3BP2, KDM3B, RPL15, ARHGAP5, CEP97, PRKACB, KPNA2, SGO2, TNS2, DOCK5, PUM1, IMPDH2, TOPBP1, ASH2L, TMEM87A, VCL, SLC2A6, KCNQ5, NUP35, SDC2, STK38, ZC3HAV1, PRKAR2A, ARHGEF5, PGM1, RAB12, DLG4, LASP1, ZC3H4, MTMR3, PXN, ERBIN, WASHC4, UBAP2L, TRIM11, ARSK, F2RL1, KANK1, CEP250, ZBTB21, ALDOA, BCLAF1, MACROH2A1, FLYWCH2, PKN2, LSM12, SOBP, KIAA0319L, RACGAP1, SMC4, FREM3, BCL9, RANBP3, NEMF, GOLGA4, CXADR, ASAP1, TBC1D13, CHTF18, ESPL1, CEP170B, DDX54, TACC3, OSBPL9, FOSL1, PTPN14, SYNCRIP, PNPLA2, ELOA, JMJD1C, HACD3, SLC4A7, MPDZ, CNP, ETV6, SDE2, PRDX6, TIAM1, LPIN2, BAIAP2, ISCU, GPATCH11, DOCK7, BIRC6, ZFP36L1, SPATS2, ORC2, NAMPT, ADNP, SZRD1, R3HDM2, PPP1R9B, DNAH7, BAHD1, KIF16B, ANLN, XRCC6, KIF18B, PRKAR1A, RAI14, ARHGEF12, MAP3K7, MPHOSPH8, RIF1, SIK3, SYNE1, SUFU, ADRB2, OSTM1, MTMR6, DLAT, MICAL3, CCNL1, PACS1, PIP4P2, THOC2, BAP1, SUPT7L, LMNB1, MAPK3, NAA30, TRIM56, KNOP1, SEL1L, TCP11L1, DOT1L, SNRPC, SKA3, RPS6KA3, MISP, FRS2, GRK2, KDM5A, BRPF3, HRH1, RAVER1, TBC1D10A, QSOX2, MORC2, FAM174C, PLEKHG3, FUNDC1, MAD2L1, MAP4K3, CCZ1, ATP6V0A1, LPIN1, ATP13A3, DCK, FUNDC2, MAGI3, SHTN1, SYNJ1, UBXN2B, CWC27, CENPC, CSPP1, ITPRIPL2, CHD1L, GTPBP1, INF2, SNRPF, ARHGAP45, UBE2T, ERF, ABLIM1, NHERF2, PPIL4, PPM1H, ARHGAP32, NSUN2, TMEM131, BAZ2A, GLI2, AGO2, WDR47, MARK2, C12orf43, ABTB2, DDA1, TNRC6A, TAF7, MYBBP1A, AKAP1, LIG3, TMEM41B, SFSWAP, MRE11, PSEN2, RBBP5, SP1, MIA3, EEF2, STAU1, DIS3L2, RAD50, EPHB2, PAXX, YTHDC1, MCAM, TRAF2, PARM1, NR3C1, EEF1D, SNX1, KIF3A, IGF2BP2, TP53BP2, RALB, RBM14, AHCTF1, PCBP2, NAB1, RAP1GAP2, R3HDM1, RNH1, ATG4D, PAG1, ZW10, HNRNPA3, PANK2, MAP2K1, SEPTIN7, TMBIM1, DYNC1LI1, RFFL, MYO1C, WDR44, GTF2I, TBC1D24, STYX, CASZ1, SLCO4A1, ENSA, PHLDB2, PTK2, RELCH, FAT1, SAFB2, CRIP2, CLASRP, TGM2, RPP38, BCAR3, SCRIB, SLC20A1, CLCC1, TMEM185B, EHD1, TONSL, CC2D1A, ABLIM3, BTRC, FAM76B, MICALL2, PGRMC2, RBM4, ARFGAP2, MINK1, TAX1BP1, ELL, SVIL, MAP3K10, EIF3J, KLC4, NUP98, SMAD5, GTF3C4, RAD18, GIPC1, MTM1, DDI2, STAT5A, FAM110B, GPSM2, CTR9, MED24, PSMC1, PANK4, HAT1, GOPC, HSPA4, COIL, VAMP4, FNBP1L, KAT6B, ASMTL, SMG9, ZNF460, SPIRE1, KCTD12, TBC1D1, IRS2, RPS27A, LRATD2, RGL2, RAE1, ARHGAP31, NUFIP2, NFIC, TJAP1, RPS15, ABI2, RAB4A, PSPC1, SPRY1, RPS5, MICALL1, CDC40, TMX1, RABGAP1L, SPRY2, VPS26B, TAOK1, NOP56, PPP3CC, CPSF6, FAM234B, PRKCA, INTS12, DDX39A, CCP110, PBXIP1, CDC42EP4, ATG13, RABEP2, SPDL1, GATAD2B, ANKRD17, NEK9, MBP, PTPN3, CAP2, STMN1, STRIP1, PLEKHG2, ZFYVE16, PLPP3, PLEKHA7, RIPK4, ZNRF2, WDHD1, DNAJC11, CSNK1D, FNBP4, RUBCN, MAST2, VAMP3, NAV3, UBN2, AFAP1, CREB1, TRIT1, SIRT1, SACK1G, RHPN2, DUSP9, ANAPC4, PSMC4, PRP4K, PARD6B, NCOR1, SLC36A4, TRIM2, IL10RB, MCRIP2, MELTF, SUN1, VPS13C, ASPSCR1, WDR70, NFATC2, MSH6, PML, FAM53C, DIAPH3, IST1, NBR1, LSM14A, NSFL1C, SBNO1, PCNX3, SLC26A6, FMNL2, LMNA, FAM114A1, ZNF638, SEC14L1, PDLIM2, TSC1, NRBP1, EIF4G3, CCNYL1, H1-4, CCDC43, DDX47, CDC25B, RNF123, CRTC2, OTUD4, ZNF316, NEDD4, CEP55, PRPSAP2, SEC16A, UGDH, CASP2, ATP8B1, GPSM1, RILP, SLC2A1, GAS2L1, GCFC2, H1-3, RPL34, RING1, PRKAA1, ZNF609, SF1, SMG1, SENP6, LEMD2, MOB1A, HSPA4L, DOCK4, GOLGA1, PSMD1, GGT7, ICE1, ADD1, DDX41, TMEM123, PHLDA2, RNF14, FYRD1, MAD1L1, POLR2A, SEC23IP, ABCF1, MAP1A, DTX3L, FLRT2, NUMA1, SLC3A2, CARS1, GATAD2A, LTV1, RRP8, CFAP43, ABL2, KANK2, YLPM1, ADRA1B, ZNF687, RICTOR, IQGAP3, GNG12, MARCKS, TRMT1L, BMP2K, CSNK1E, NDUFAF2, HNRNPC, RAB27B, EFNB1, MAP7D2, ATG2A, NUP205, RBM10, GPRC5C, PHKA2, RPL27A, CLASP2, RPL31, UPP1, ATF2, LATS1, COL6A6, CIRSR, NFKB2, SSH2, TPR, PPP1CB, AJUBA, PSEN1, RSF1, SLC2A13, TNFRSF21, TERF2, CHTOP, MESP2, CBL, LMO7, RPS29, ATP11C, CHAF1B, UBE2O, WASHC5, DSP, RRM2, SNX14, PDS5B, ACLY, FAM114A2, PPP1R35, SCAF11, CCNY, DLGAP4, NUCLEOLIN, LEMD3, ARPC1B, XRCC1, NDRG1, TLN1, SAP130, NCBP3, RC3H1, BBX, TCEA1, AFF4, AGFG1, CHEK1, KLC2, PPP4R3B, EPB41, FXR2, IQSEC1, LENG1, AKAP10, MVD, PKP4, HNRNPH1, CNNM3, GTSE1, HDAC1, WDR55, CAVIN3, EIF3G, MKI67, PAGR1, HNRNPK, ARHGEF10, AKT2, RIOK2, RAB34, SNX2, CD2BP2, NOP14, MIDEAS, GLYR1, NF1, ADCY6, CTNND1, ACACA, DAG1, SH2D4A, BAZ1B, CWC25, ZCCHC8
Column: aging-12-103032-s002..xlsx-quantification-Unnamed_4
Caption: 2,317 protein groups were identified, among which 5,338 sites in 2,263 proteins were quantified (**Supplementary Table 2**)

Genes (1189): PRDX4, RAE1, ATAD3A, DYNC1H1, EIF3F, U2SURP, PCMT1, CKAP4, YWHAQ, JPT1, CYRIB, HYOU1, ARFGEF1, CWC27, ZC3H18, SNRNP40, CANX, RPL37, P4HB, PSME4, ARPC1B, RAB21, DHX15, MRTO4, GMPS, ARHGDIA, STAM2, HNRNPM, TBCE, PPP6R3, ZPR1, AHNAK, TFRC, GSTK1, SSB, RHEB, RTRAF, S100A11, COPB2, NSFL1C, PDLIM1, RPS18, MTPN, OSBPL9, RNPEP, HNRNPH1, PDHB, BRPF1, H2AC6, SND1, SPCS2, AGFG2, ACTN1, MVP, RAB34, TXN, MSN, ABCF2, EIF4A1, VARS1, ACSS2, APMAP, CTTN, UBA6, TUBB4B, ACSL4, ANAPC7, OLA1, BAIAP2L1, LETM1, MTCL1, H2BC3, HNRNPK, TMEM256, RPL19, LPGAT1, SLK, CNN3, PPP1CA, MATR3, ACLY, RPS28, PSMF1, RPL18A, MEF2A, SNX8, HDHD3, SRRT, RPS27A, BLMH, SLC25A5, VPS35, H4C1, ANXA2, FAF2, LRRC59, FTH1, MRTFB, IDH3B, NCBP1, HMGB1, DCTN1, HSPE1, NCEH1, CYB5A, ZNF662, NSUN2, YARS1, PFDN5, CENPF, ANXA11, THRAP3, COLGALT1, KARS1, NCOA2, POFUT2, SUB1, KEAP1, KPNB1, ADISSP, SNRPF, PALM2AKAP2, ANXA1, NT5E, PPIB, SLC25A6, HAT1, ALDOA, ARF4, NUCB1, MYO1C, PSMC6, AP2A2, PDIA6, STT3B, ACOX1, NMT1, PRR12, ATP6V1A, PSMA4, SARNP, RPS13, PTGES3, LARP1, ERP44, BTF3L4, CLIP1, ACAD9, GEMIN5, HNRNPA3, SEC23A, SDCBP, COPG1, CSNK2A3, ATP1A1, GPRC5A, ASNS, EEF1B2, MRPS21, REXO2, EIF3B, C9orf78, NCKAP1, HMOX2, SLC25A1, OTUB1, MYO6, PA2G4, CIAO2B, DNAJB1, FADS2, S100A4, VDAC3, SF3B6, POLR2J3, SFXN1, PPID, STAT5B, CYB5R3, SMC4, PNPT1, SF3B3, POR, CTNNBL1, ANPEP, CDC37, H2BC21, NAE1, PABPC4, TLN1, HMGCL, NPEPPS, VAT1, YWHAE, CTBP1, NOP58, TPT1, DPYSL2, EIF2S3, SRSF11, CHMP1B, CSE1L, RELA, RRAGC, NDUFC2, RPL35A, HNRNPH3, TRA2B, CHD4, IGF2BP1, XPO5, JADE3, DCPH1, NAA15, ABR, TAX1BP3, TMX1, RPL8, TPR, SACM1L, AGR2, ZC3HAV1L, TSG101, PRDX3, TMEM43, SFPQ, YWHAB, RPL26, LMNA, SSBP1, NONO, PXN, GTPBP4, DDB1, AHCY, RPL7A, UTP3, PRKCSH, ATP5PB, UBE2T, UQCRFS1, SRP54, PSMD14, PSMB5, RWDD1, CAP2, TRA2A, DDT, NKAP, WDR75, ETF1, PCBD1, LUC7L3, RPL18, BZW1, GSTO1, TXLNA, FDPS, HSPD1, RBM22, HNRNPDL, PHB2, RPN1, PMM2, GSS, NAA50, SNX9, TNS3, RBMX, RAB18, RNH1, HSD17B12, SUGP2, BCAP31, CAPN2, RBM14, OCIAD2, TATDN1, TMOD3, RPS9, STARD9, RPL37A, PSME3, BCAP29, CCT3, CARHSP1, PUF60, RPS27, TGM2, HADHB, PRKACB, HLA-A, PFKP, MEAF6, ILK, IMPDH2, ARL3, YKT6, SKP1, PKM, FXR1, IDH3A, XRCC5, HINT1, EEF1E1, PACSIN2, ALYREF, XRCC6, HMGCS1, PARK7, CUL4B, NAP1L4, HK1, CLPB, HNRNPU, SLIRP, PTPN1, CTPS1, LMCD1, LRPAP1, EIF3C, PSMA3, RARS1, DDX17, CNDP2, CKS2, PABPC1, GSPT1, UQCRC1, FHL1, CUL2, ECT2, CDC42, WDHD1, MAP4, RBM10, MCTS1, RPS29, CAND1, RPL10, RPL30, ARCN1, MAPRE1, MRPS7, RBBP7, SPTAN1, CMTR1, CPT1A, EIF3I, SPTBN1, PPP1R2, HARS2, IWS1, RUVBL2, BLVRB, SUPT5H, ERH, PDHX, DDRGK1, NIBAN2, TKT, PSMA1, PDIA4, GTF2F1, NUP188, TRAP1, AHSA1, PDXK, ACADM, ACADVL, COTL1, CD44, TMED2, RHPN2, GOLGA4, TMED10, STAT3, HDAC2, VAMP8, LMNB1, ANXA3, CRTC2, CLTC, GGCX, CREBBP, UBE2M, NAA10, ACTA1, HSPA9, GLUD1, RALY, MTHFD2, UBE2Z, RPL31, CD9, GBA1, EML4, S100A6, MYBL1, TWF1, MRPS9, ATP5F1B, PPME1, PRKDC, CCT6A, CCT4, PFN1, VIM, ARPC2, KHDRBS1, NDUFS6, EIF3L, ANKHD1, ATP5MK, ACO2, SQOR, PSMD3, RNF20, TUFM, ANXA4, RPL23A, RPL10A, G3BP1, H2AC14, GFPT1, MYL12A, EEF1A2, BRD2, CPNE1, VBP1, FKBP1A, AKAP8, ALG5, OPA1, HSP90AA1, EXOSC9, VAMP3, ARPC4, RPL6, UAP1, CDC5L, ENO1, SERPINB6, PSMD8, RAB11A, PRPF8, RPS24, SRP9, PGAM1, HSPA8, SF3A3, MOB1A, PNP, AP1G1, NUP153, TCEAL4, DNAJB11, CRIP1, IQGAP1, HP1BP3, NDUFB6, LMNB2, TECR, HDAC1, MECP2, PPIA, RPL27, ACAA2, RPS2, PPP2R5D, SNRNP200, PSMB1, EMD, CLIC4, SEC24C, PABPN1, CAVIN1, AASDHPPT, ABCD3, HSD17B11, RAB5C, SEC16A, PHPT1, RPS8, EI24, FASTKD1, HNRNPC, GSTP1, ATP2A2, SUMO1, NDUFA5, PLOD2, RPL15, G6PD, NOP16, EP300, SEC23IP, MYL6, ACTR2, SUCLG1, RPS16, MRPL39, TRIP10, UBR4, HNRNPD, TMSB10, PGP, DDX3X, YBX1, UNC45A, CS, RPL32, WDR1, STRN, ARPC5, ALDH1B1, HSPA4, SLC25A3, NUMA1, SUCLA2, KIF21A, YIF1A, PRKAR1A, ATP5F1A, RPS4X, ATF7, FLNA, EEF1D, LBR, PKP3, OGDH, UBA2, PSMD11, DOCK7, GLO1, U2AF2, PFKM, PLIN3, RPS10, ATRX, NFS1, CEP170, RACK1, PES1, GPS1, RPS15, DUT, BLVRA, AGGF1, RPL34, H2BC5, ARMC8, UFL1, RANBP2, TSR1, RPL21, CYCS, MCM2, MIX23, TSN, KLC2, TWF2, AGPS, PSMA7, MOB4, RPL36, PUS1, SAR1A, PTPA, HCFC1, RFC2, CYFIP1, VDAC1, YARS2, SARS2, YWHAG, DNAJA2, ECI2, DNAJA1, NUCLEOLIN, CLTA, PTMA, SNRPC, GATD3, EIF3H, LMAN1, CKS1B, SPAG9, UBLCP1, PSMD10, UBAP2, HSPH1, SLC25A24, ATP5IF1, METAP2, CHORDC1, P4HA1, KRT18, MSH6, RRAGA, PLEC, STMN1, FAM3C, FHL2, SERBP1, ATP5MF, EIF5A, MBD3, DDX18, HLTF, PPP3CA, LTA4H, HNRNPL, TXNDC9, DSTN, ATXN7L1, UTP20, TARS1, LGALS1, YWHAH, EEF1G, SF3B1, BAG6, ANLN, SUMO4, SNX1, RPS5, SEPTIN7, PPP2R1A, TRIM28, TPX2, TOP2A, SDHA, HK2, RPL12, COPA, UCHL5, CORO1B, NUP88, CFL2, EIF4A3, PPP1R14A, CSRP1, ABCB7, NAMPT, GANAB, QSOX2, COPZ1, MTCH2, PSMB3, RRM1, ZNF593, NPAT, CENPV, GPKOW, S100A10, PON2, TXNDC5, ARPC3, PTGR1, APP, MFGE8, FKBP15, TNPO1, TAGLN2, COX6C, TTR, ZMPSTE24, FBL, RPL35, MACF1, RPS12, CCDC77, ARHGEF2, PSMD13, TMEM97, ATP5PD, RPS17, EIF3A, CSTB, FLNB, CCAR1, RPL27A, PYCARD, MDH1, RBM12, KHSRP, CCT7, ATL3, XXYLT1, MRPS18B, ETFA, RPL7, RING1, HARS1, PAK1, BZW2, AP2B1, TP53, PHF6, RPS25, RUVBL1, VDAC2, PSMB2, FAM50A, PAFAH1B1, PSMC2, NME2, EMC10, SLC16A3, MYOF, MRPS27, FRYL, SUPV3L1, EPRS1, SNRNP70, RPS26, STAT1, RAD50, INTS4, EPB41L2, ERGIC2, VAPB, NUDT21, GCN1, GTF2F2, DCPS, NANS, YAP1, USO1, MCM4, DHX9, SMC3, ACOT7, ATAD3B, D2HGDH, NAP1L1, MAT2A, IARS2, SRFBP1, ERO1A, PDIA3, ACOT9, SRPRA, PAK4, NOLC1, DDX5, TXNDC17, PSMC5, KTN1, BTF3, STIP1, GDI1, COX17, SNX6, PRDX6, PIP4K2A, SEC31A, TBCB, HMGB2, ADAR, ATP5PO, RBM4, DHCR24, VCL, DDX46, PTPN11, EIF2AK2, RPL17, RPS19, MIF, PPIF, PIP4K2C, AP2M1, CBX3, DYNLL1, BAG2, SF3B2, GLRX2, SYNCRIP, GDI2, DHX36, SHQ1, PSMC1, CAT, LAP3, ISOC1, SON, PDHA1, RPL11, CALM1, PSMD1, ACTN4, OAT, PSMA5, PPL, LAMP1, EIF2S1, CLINT1, H3-3A, HDAC6, MYBBP1A, NT5DC3, RPL3, DNAJC8, JADE2, ADH5, DBT, PAK2, USP7, ACSL3, GNAI2, LYAR, TIMM9, SEPTIN10, DDX56, IDH1, PGAM5, RRP12, TMED4, EIF2D, EIF4E, TAF15, TSSC4, NDC80, PARP1, EIF2S2, PPP2R5C, PRDX2, RSU1, SNRPA, PAICS, BCLAF1, GABARAP, SAE1, CD151, EEF2, PRPS1, UBA1, RSF1, IPO7, NME7, STUB1, UGDH, MAML1, PSMD2, MAP1B, RPL28, ATOX1, HTATSF1, EIF4G2, EIF3M, RMND1, GOT2, PPP2R5E, HNRNPF, XPOT, UACA, PRPF40A, HSD17B4, RBX1, DTYMK, UGGT1, COX4I1, TIPRL, ECHS1, PDCD5, GALNT7, SEPTIN9, GPI, PHACTR4, LXN, AHNAK2, NPM1, CAP1, CCT8, SHMT2, RPS7, CARS1, LRRC47, TMPO, PGD, HNRNPUL1, HSPA5, MCM7, ECH1, ASCC3, CDK5, EWSR1, BRI3BP, RHOT1, TOP1, DHCR7, EHD4, DDX39A, LGALS3, RBBP4, UGP2, FSCN1, KIF5B, RBIS, STRAP, TPD52L2, CFL1, ELOB, RPLP0, ILF3, RPS20, ECI1, CPNE3, H2BC18, COPS2, RPL22L1, AARS1, SRP72, SERPINH1, MRPL30, MDH2, SRP68, YTHDF1, SLC35E1, IDE, PPA1, AP2S1, APOB, PSMC3, SOD2, CALR, COPS3, PDCD6IP, ATIC, AKR1A1, RPS3A, DDX1, JADE1, EGFR, CAPNS1, PSAT1, RPA3, CHCHD3, BCKDK, ACTBL2, LASP1, RTF1, RPL4, HNRNPAB, RBM25, SNRPB, ADAM10, CAV1, PLAA, PPP6C, COMT, BCL9L, TUBB3, PDCD10, HSP90AB1, MCM6, PHF5A, RBM26, GLOD4, DDX6, DLD, TIMM44, PPIL1, NT5DC1, STAG2, RPSA, NME1, RPL13, PHLDA1, IPO5, DDAH2, SEC63, GLRX3, SWAP70, PRDX1, SCRN1, RO60, ABCC1, IDH2, RPS11, IVD, ZFR, TCP1, FASN, HSP90B1, PGK1, UBE2K, MTHFD1, YWHAZ, SLC26A2, PCNA, CKB, NUP98, LIG4, PTMS, ME2, TM9SF4, SMG1, PRDX5, PPAT, H2AZ1, RPL5, VPS26A, RAN, SRSF6, ATP5F1C, DDX21, SEC13, DDX47, CTSB, CISD1, MGST3, TUBB, PTDSS1, XPNPEP1, CAPG, HNRNPA0, SAT1, HUWE1, MYH9, RCN1, LSM7, CORO1C, CYB5B, RTN4, FEN1, LDHB, GART, PYGB, NAA30, NIPBL, WDR33, SET, PCYT1A, GRPEL1, TXNRD1, THOC7, MRPL47, DPP3, SAFB2, ABCF3, RPS6, TP53BP1, TPI1, RPS15A, ACTR3, GNE, EEF1A1, DARS1, GOT1, EIF3J, TJP1, UQCRB, ALDH1A3, AP1B1, DPY30, SMAD3, UBE2N, ZYX, DLAT, SDF4, HNRNPA2B1, SF1, NACA, HADHA, CMPK1, NUDC, ADSS2, CTSD, ITGA3, HSPA1B, SOD1, HPCAL1, DDX39B, PLS3, RPS14, STOML2, FABP5, SPATS2L, PIP4K2B, ACBD3, PITRM1, MAZ, PSMC4, XPO1, DBI, THOP1, KMT2C, IDI1, HDLBP, PPA2, HACL2, CSDE1, SNRPD2, CRIP2, LRPPRC, CACYBP, CAPZA1, PCNP, ERLIN1, C1QBP, GAPDH, RRBP1, SHTN1, SCP2, LAS1L, PTBP1, EZR, AIMP2, CLIC1, CCT5, RTN3, CCT2, COPB1, TFIP11, TIMM50, ERRFI1, VTI1B, LDHA, HNRNPH2, CD59, CERS6, RSL1D1, EHD1, PSMD12, RAB1A, CHUK, CDK1, GPD2, SSRP1, EIF4G1, HNRNPR, H2BC9, NARS2, FKBP4, PADI2, RPS3, DCUN1D1, HPRT1, MT2A, FKBP3, FUBP1, EIF3D, SQSTM1, RPL38, SEPTIN11, EFHD2, CEBPZ, ELOC, TM9SF3, HNRNPA1, ABCE1, RPL24, TALDO1, MCM5, PSMA6, TBC1D24, CAPZA2, MRPS22, LYPLA2, STT3A, NARS1, PLRG1, ELOVL1, FH, ANXA6, RPL13A, ING4, VCP, ABHD12, ST13, RIC8A, SRSF1, NSRP1, ADK, ITGB1, MRPL20, ANXA5, CTR9, H2BC14, EIF3E, MED6, CCDC51, TMEM106B, IMMT, TMX3, CNN2
Column: aging-12-103032-s001..xlsx-quantification-Unnamed_4
Caption: 1,196 protein groups were identified, among which 2,873 sites in 1,183 proteins were quantified (**Supplementary Table 1**)

Paper: PMC7244020
